Paper: PMC9901208
Source: Rummagene, which extracts columns of genes from supplementary tables. Genes are given as human symbols even where the study used another organism, and not in the table's order.

Column: Table1.XLSX-Table4-Unnamed_0
Caption: Click here for additional data file
Genes (201): ABCG4, ABTB1, ACAD11, ACAD9, ACKR4, ACP3, ALDH1L1, ALG5, ALOX5AP, AMOTL2, ANAPC13, APOA1, APOA4, APOA5, APOC3, ARCN1, ARHGEF12, ASTE1, ATP2C1, ATP5MG, B3GLCT, BACE1, BCL9L, BFSP2, BRCA2, BUD13, C1QTNF5, C2CD2L, C3orf22, CBL, CCDC169, CCDC169-SOHLH2, CCNA1, CD3D, CD3E, CD3G, CDV3, CDX2, CENATAC, CEP164, CEP63, CFAP100, CFAP92, CHCHD6, CHST13, CNBP, COL6A5, COL6A6, COPG1, CPNE4, CSNK1A1L, CXCR5, DCLK1, DDX6, DNAJB8, DNAJC13, DPAGT1, DRC12, DSCAML1, EEFSEC, EFCAB12, EFCC1, EPHB1, EXOSC8, FLT1, FLT3, FOXR1, FRY, FXYD2, FXYD6, FXYD6-FXYD2, GATA2, GP9, GRIK4, GSE1, GSX1, GTF3A, H1-10, H1-8, H2AX, HINFP, HMBS, HMCES, HMGB1, HSPH1, HYOU1, IFT122, IFT46, IL10RA, ISY1, ISY1-RAB43, JAML, KATNAL1, KBTBD12, KL, KLF15, KMT2A, KY, LNX2, MAB21L1, MBD4, MCAM, MCM2, MEDAG, MFRP, MGLL, MPZL2, MPZL3, MRPL3, MTIF3, MTUS2, N4BP2L1, N4BP2L2, NBEA, NECTIN1, NEK11, NHERF4, NLRX1, NPHP3, NUDT16, OAF, OBP2B, PAFAH1B2, PAN3, PCSK7, PDS5B, PDX1, PHLDB1, PIK3R4, PLXNA1, PLXND1, PODXL2, POLR1D, POMP, POU2F3, PRR23E, RAB43, RAB6B, RAB7A, RASL11A, RFC3, RFXAP, RHO, RNF214, RNF26, ROPN1B, RPL21, RPN1, RPS25, RUVBL1, RXFP2, RYK, SCN2B, SCN4B, SEC61A1, SERTM1, SIDT2, SIK3, SLC37A4, SLC41A3, SLC46A3, SLC7A1, SLCO2A1, SMAD9, SOHLH2, SPART, SRPRB, STARD13, SUPT20H, TAGLN, TBCEL, TEX26, TF, THY1, TLCD5, TMCC1, TMEM108, TMEM25, TMPRSS13, TMPRSS4, TOPBP1, TPRA1, TRAPPC4, TREH, TRH, TRIM29, TTC36, TXNRD3, UBA5, UBE4A, UBL3, UPK2, URAD, UROC1, USP12, USP2, USPL1, VPS11, ZAR1L, ZPR1, ZXDC

Column: Table1.XLSX-Table5-Ensembl_Gene_ID; Table1.XLSX-Table5-HGNC_Symbol
Caption: Click here for additional data file
Genes (184): ABCG4, ABTB1, ACAD11, ACAD9, ACKR4, ACP3, ALDH1L1, ALG5, ALOX5AP, AMOTL2, ANAPC13, APOA1, APOA4, APOA5, APOC3, ARCN1, ARHGEF12, ASTE1, ATP2C1, ATP5MG, B3GLCT, BACE1, BCL9L, BFSP2, BRCA2, BUD13, C1QTNF5, C2CD2L, CBL, CCDC169-SOHLH2, CCNA1, CD3D, CD3E, CD3G, CDV3, CDX2, CENATAC, CEP164, CEP63, CFAP100, CHCHD6, CHST13, CNBP, COL6A5, COL6A6, COPG1, CPNE4, CSNK1A1L, CXCR5, DCLK1, DDX6, DNAJB8, DNAJC13, DPAGT1, DSCAML1, EEFSEC, EPHB1, EXOSC8, FLT1, FLT3, FOXR1, FRY, FXYD2, FXYD6, FXYD6-FXYD2, GATA2, GP9, GRIK4, GSX1, GTF3A, H1-10, H1-8, H2AX, HINFP, HMBS, HMCES, HMGB1, HSPH1, HYOU1, IFT122, IFT46, IL10RA, ISY1, ISY1-RAB43, JAML, KATNAL1, KL, KLF15, KMT2A, KY, LNX2, MAB21L1, MBD4, MCAM, MCM2, MEDAG, MGLL, MPZL2, MPZL3, MRPL3, MTIF3, N4BP2L2, NBEA, NECTIN1, NEK11, NHERF4, NLRX1, NPHP3, NUDT16, OBP2B, PAFAH1B2, PAN3, PCSK7, PDS5B, PDX1, PHLDB1, PIK3R4, PLXNA1, PLXND1, PODXL2, POLR1D, POMP, POU2F3, RAB43, RAB6B, RAB7A, RASL11A, RFC3, RFXAP, RHO, RNF214, RNF26, ROPN1B, RPL21, RPN1, RPS25, RUVBL1, RXFP2, RYK, SCN2B, SCN4B, SEC61A1, SIDT2, SIK3, SLC37A4, SLC41A3, SLC46A3, SLC7A1, SLCO2A1, SMAD9, SOHLH2, SPART, SRPRB, STARD13, SUPT20H, TAGLN, TBCEL, TF, THY1, TMCC1, TMEM108, TMEM25, TMPRSS13, TMPRSS4, TOPBP1, TPRA1, TRAPPC4, TREH, TRH, TRIM29, TTC36, TXNRD3, UBA5, UBE4A, UPK2, URAD, UROC1, USP12, USP2, USPL1, VPS11, ZAR1L, ZPR1, ZXDC
